Source: Rummagene, which extracts columns of genes from supplementary tables. Genes are given as human symbols even where the study used another organism, and not in the table's order.

Genes (7): AKR1B10 CD5L GAPDH LAPTM4B MMP9 SFN SPP1
Column: main.nxml-Table_1-Gene_name

Paper: PMC10839619
